Gene lists read by software from the paper's tables and supplementary files (Rummagene). Names were converted to human gene symbols, whatever the organism studied; row order is not kept.

Genes (9): ANO1 CCND1 CTTN FADD FGF19 FGF3 FGF4 LTO1 PPFIA1
Column: mmc8.docx-0-Gene

Paper: PMC7393519
